Paper: PMC8585775 (part 1 of 2)
Source: Rummagene, which extracts columns of genes from supplementary tables. Genes are given as human symbols even where the study used another organism, and not in the table's order.

Column: DataSheet2.xlsx-Suppl_Table_1_MIO-M1_Secretome-Gene_Symbol
Caption: Click here for additional data file
Genes (1936): THBS2, CSPG4, MPST, TATDN1, ALB, SRP19, LUC7L3, CCDC124, CHID1, SERPINI1, PLAT, TPM3, HINT2, UBAP2L, ACTR10, PTX3, HGS, STATH, LHPP, TOP2A, MATN2, KRT10, ABCF1, SFPQ, DCBLD2, LGALS3, FSCN1, RPS13, EPS15L1, PSMA4, HINT1, GCLM, SIRPA, BARHL1, PSMD3, TARDBP, SNRPF, KRT4, PITPNA, IAH1, C1R, NSF, KRT2, PRPF4, SRSF1, RPS10, MORF4L2, BZW1, EIF5, MAN2A1, CSRP1, NRBP1, SEPTIN8, FAT1, LOXL2, KRT39, NIT2, SNX3, CTNNA2, PDCD11, SHPK, CLNS1A, ME1, U2AF2, NSFL1C, IFNG, HMGB1, OTUB1, VASP, ACBD3, WARS1, NDE1, EXTL2, MKI67, CALD1, GNPDA2, LIMS1, RPS3A, ALDOA, FAHD2A, VCP, ECI1, MT1X, ARL2BP, PDLIM7, NAE1, CD81, TXNL4A, CPSF7, HK1, RPL36, TXNRD1, MRTO4, SMC1A, ANXA2, PSMD12, PSMD10, PDCD10, PRDX2, CTSD, UBE2N, PSMB1, CALU, MANBA, QDPR, SUMO1, DNAJA1, OLFML3, DCTD, DEK, SWAP70, CTBP1, SMS, CAPN2, HNRNPR, DYNC1H1, BTF3, FKBP1A, RPS4X, STAT1, COPZ1, NRCAM, RPL3, MCAM, RPS25, PPM1F, AFP, SMC2, EIF3B, CAPZB, NPC2, KANK2, DHPS, MMP2, TIMP2, CS, SNX12, SF3B3, UBA3, PRELP, RILPL1, HTRA1, TGOLN2, SERBP1, PSMD6, PRPS2, EIF3L, GLUL, KRT16, WDR77, AHSA1, SPRR1B, CDH11, IDE, PFDN2, ANXA1, RPL29, BID, GSTK1, AHSG, STAT3, LZIC, SNRNP200, EIF2S2, COASY, HYOU1, LMNA, PTPRJ, TIPRL, PFDN6, ADPRS, DKK1, TXNDC5, TUBA1A, ARID4B, S100A16, ETF1, MTHFD1, DYNC1LI2, MAP2K2, MVD, DPP7, MVP, SF3A1, NUDC, ARPC2, CHORDC1, PSMA5, PPP6R3, GNPDA1, GPKOW, CARNS1, BMP1, PDAP1, SSB, SERPINB12, IPO5, PCMT1, AKR7A2, XPOT, RPL14, GRN, VTN, CD63, PAM, RPS3, EIF2S3, PSMD11, GLO1, STMN1, KRT17, MAP1LC3B, EEF1A1, RARS1, TOP1, BCHE, TAGLN2, NRP1, ABHD10, JUP, SHMT2, CLTB, APC, DKC1, FTO, C1S, PRDX4, RO60, DNAJB11, YWHAQ, PLXDC2, GSTP1, RBM12, FLNA, CHD4, SNRPA, EEA1, LMCD1, TGFB1I1, PPIL1, COL6A3, BCAS2, EIF2B5, GTF2F2, PTTG1IP, MMP1, PPP3CA, ALDH9A1, SPRR2D, COL2A1, POLQ, PSMA1, ZYX, RARRES2, SNTB2, SRSF4, RPL13, UBE2O, DNAJC9, ACTG1, PPA1, EEF1B2, DCTN2, UBE2K, KARS1, RAB2A, CCT6A, AZGP1, FLNC, NECAP2, TPD52, PLEC, TUBA4A, ATP6V1D, PDCD6IP, PZP, PPP2R2A, KCTD12, TPM1, NCBP2, RHOA, PSPH, PSMC1, CAV1, APOH, BROX, CHMP4B, RPL22, ARHGAP1, CAND1, CDH13, PPP1CA, GINS4, NSUN2, KRT3, MAGOH, TLR7, SNX9, PDLIM5, NUCKS1, XRCC5, SAE1, HBB, ITGB1, NOL3, DBN1, RNASE4, COL7A1, NLN, EIF5B, CTBS, YBX1, BTD, NEO1, PGP, GLG1, USO1, DRG1, EPPK1, RPL12, ARHGAP21, LACTB2, NANS, RPS6, UBQLN2, PSMA3, GFRA1, GPC1, ANP32E, DUT, XYLT2, PPP1R18, S100A6, PSMC2, NUDT1, PRKAR2A, RPL35, DCTN4, CNDP2, TAF15, BPGM, VPS45, XDH, SELENBP1, NUCLEOLIN, SCRN2, DNAJB1, ARG1, RAB11B, H1-5, C11orf68, TJP1, SPP1, FH, SERPINB1, STIP1, BLVRB, CTTN, PSMD2, UROD, NRXN1, PTPRG, SRSF3, MMP14, MAPRE1, LIN7C, LUC7L2, CDC37, ZNRD2, RTCA, CAMK2D, RUVBL2, ACTB, PIN1, VAV2, RPSA, NEU1, EFEMP1, MAMDC2, FARSB, PRNP, IGBP1, DDX39A, METAP1, DBI, GNAI2, NIF3L1, NMT1, PPP2R1A, RBBP4, FUS, EWSR1, CCN2, C3, EDIL3, NACA, IGFBP2, NRDC, FSTL3, ICAM3, MARCKSL1, HEXA, CDKN2C, ACLY, RPLP0, SEMA3A, DDB1, SMPDL3A, LYPLA1, NBPF9, PRKACA, CAND2, CNN3, CADM1, DNPEP, DPYSL2, USP9X, NACA2, BIN1, GOT2, DDX39B, ACSM5, EIF2B2, HSPE1, UAP1, PKP3, PFAS, SOD2, KHDRBS1, SFN, VAPA, BAG3, KRT5, SEPTIN7, RPLP1, DNAJC8, RAN, NME1, PTMA, PPIA, PSMB5, EIF1, HP, HSPG2, EIF3I, MACF1, ACTBL2, CLN5, PROS1, ARSA, WTAP, POFUT2, FRZB, SRPX2, SOD3, PTPRK, LAMP1, GRHPR, GNG12, RDX, PARP1, AP2B1, IRGQ, ARPC1B, NIPSNAP3A, KRT74, SEC24A, CAPS, SDF4, GDI2, EPDR1, CTSC, LDHB, GSTM3, TWSG1, TALDO1, MSN, RAC1, CAPNS1, TGFB3, EPS15, EFHD1, GM2A, LRRC46, ADH5, DAG1, PTGR1, TF, RPS11, PSMC4, PFN2, IMPA1, SCG2, HSPD1, LIF, FEN1, AP3B1, ZEB1, FKBP10, PRDX6, FSTL1, SRSF9, CIAO1, H1-4, BPIFA1, RPL18, CSRP2, HFM1, RANGAP1, DCPS, PSMB9, PML, URM1, ARPP19, DDX6, ARF3, NUDCD3, RPL21, H2AC1, CHMP4A, NUMA1, RUVBL1, THBS1, SRI, PRCP, RAB5C, HAL, CTSZ, EPHB2, CASP14, CDH4, AAMP, ATRN, MARCKS, KRT82, RPS18, MDH1, MUC5B, POLR2H, PALLD, CUTA, CNPY4, TUBB4B, MFN2, GNAS, VASN, USP10, AP1B1, RPL36AL, RPL7A, PLOD1, GRB2, PSMB7, GAPDH, RPL27, RPS24, TBC1D13, LRRC15, ENO2, ANXA5, TUBB3, DYNC1I2, GLRX3, EMILIN1, MIX23, PAPSS1, KPNA3, PCNA, GANAB, TKT, C1RL, SAP18, LCN1, HNRNPUL2, RPS23, NPM1, TXN, CPSF6, NHERF1, PSMB2, S100A10, CTNNB1, PSMD4, DERA, F2R, GPC4, NARS1, YWHAH, NNMT, RPS28, GABARAPL2, CUL4B, TUBAL3, IQGAP2, PRMT1, LDHA, PNPO, PPIC, UNC45A, NQO1, ILF3, NOP56, CCDC126, TPD52L2, FBN1, IGFBP4, XRCC6, TNC, NT5E, CD59, ADAMTS12, HLA-C, THOC3, EIF3H, AMPD2, TC2N, NT5C2, CPPED1, CORO1B, YWHAE, TOMM34, UBE2L3, DRAXIN, NPEPL1, SNRPB2, SEC13, TFG, DYNLL1, SPOCK1, PAFAH1B3, C1QBP, SEC24C, SRM, EIF3J, CLTA, GBE1, IST1, KPNA2, FKBP14, CCL2, GPC6, VPS4B, SSBP1, EDF1, LAP3, SH3GL1, GMFB, RCC1, PRSS3, RPL26, SDC1, TRMT112, LOXL1, SEPTIN9, PABPC1, KLC1, GLB1, GNB2, VPS29, FLNB, EIF4H, SH3BGRL3, PDXK, NCAPH, HNRNPF, CRIP2, OLA1, PSMB10, PITPNB, HNRNPK, SRP14, PPP3R1, SCYL2, CLIP2, EPRS1, PPP1R7, PIR, CTNNA1, TNPO1, IL7R, PSAT1, IPO9, PIP, SKIL, RPL10, DUSP14, IL6, PTN, KIF23, HNRNPU, ADSL, RCN2, ATP1A1, TCP1, KRT1, DDX5, A2M, RNH1, MAP1B, TMOD3, MAN2B1, DAZAP1, GSTA1, BZW2, ENY2, BCAM, RPS16, CLSTN1, S100A14, KIF5B, EFEMP2, MAPK1, TIMM13, P4HB, TGFBI, RPL10A, DSG4, TRMT6, PDCD5, NUDT21, NPEPPS, DLST, LEFTY2, EPB41L2, CXCL10, COPA, PGM3, CUL3, HNRNPUL1, GNS, PRSS1, CANT1, RPL24, KRT83, HCFC1, PSMA2, CARM1, KRT75, CAP2, SDC4, SCPEP1, HNRNPM, RPL5, IGFBP7, DNASE2, ITIH2, MCM7, PSMF1, POLE3, GRWD1, CPE, RPL7, KRT84, PSMD14, RPL28, PSMD8, HNRNPAB, PARK7, UBE2H, HSPA4L, FN1, RRM2, TRAPPC12, FAM50A, RPS21, SNRPC, BKGD, HIBADH, DMBT1, LCP1, AK2, AHCY, POLR1G, FBN2, FLG2, EEF1G, PPP1R8, ECHDC1, COPS7A, SEC22B, DDX1, RPS15, PGLS, PTMS, TUBB6, RPL35A, SSRP1, FXR1, SORD, SCP2, CRIM1, CHLSN, IGFBP3, HNRNPA3, ADAM9, FUCA2, ADK, RPL32, PHGDH, QSOX1, RAB7A, NACAD, CDC42, ADRM1, THY1, ILF2, USP5, SSC5D, IDI1, PITHD1, PLG, RPL27A, MET, ITIH3, AASDHPPT, SPTAN1, ATP6V1B2, KRTAP1-1, NCAPD2, APRT, HNRNPH3, PPIL3, MYOF, PA2G4, PFDN1, AARS1, OAF, SUGT1, PCYT1A, ARCN1, GALNT5, SERPINB4, ATP5F1B, TARS1, PLOD3, ATP6V1H, HSPB1, THRAP3, HDGF, EIF3C, ZNF428, CDH2, LAMA4, SEPHS1, PLAA, ANGPT2, CDK6, CDV3, VPS26B, GART, ATP6V1C1, APEX1, MFAP2, TK1, MACROH2A1, KRT85, ANKFY1, MCM4, LSM1, NUCB1, PRPS1, ASF1A, ETFB, MANF, BAX, KRTAP13-1, OPTN, EIF4B, UBR4, TUBB, CCS, PLAU, CSDE1, SERPINE1, SMARCE1, ACTR1A, PLIN3, AHCYL1, RPL6, RALY, KRT77, LSM2, POSTN, RPS5, CSE1L, FASN, LDLR, RCC2, PSPC1, APEH, H2AZ2, FKBP4, PGD, ABI3BP, BSG, GNPNAT1, TXNDC17, CTSA, TAX1BP3, LOXL3, GSTM2, PDIA3, PDCL3, DNAJB6, SNRPB, JAM3, UGP2, LAMP2, AHNAK, EIF4A3, LSM7, PAIP1, RBBP7, LANCL1, PDLIM4, IARS1, S100A4, PNP, DIS3, TBCB, CSTF1, ACAA1, TJP2, PXDN, PDIA4, XPO1, RBMX, RPL19, ATP6AP1, GOT1, KRT6B, REXO2, COPE, RAB1A, ASNS, SNRNP70, CXCL9, USP7, NFASC, UBE2Q1, KRT79, LTF, B3GNT7, CTSS, THUMPD1, EDC4, BABAM1, TXNDC12, CPQ, PPP1R12A, PRPSAP2, EHD4, RPL17, POLR2C, DHX9, HSPA4, ACTR3, C6orf163, MAN2B2, SUPT6H, HMGN1, FAH, VIM, KPLCE, UBXN1, MOB1B, PPP1R2, PSME1, IKBKG, COPS7B, SEMA4C, ARPC5L, HUWE1, ATIC, CRYGS, API5, GASK1B, SPC25, PRPF19, RPS14, RAP1B, COPS8, SERPING1, NRG1, TMPO, DHX29, RRP9, PSMB6, NAGK, DARS1, DDAH2, H2BC21, LRRFIP2, EIF1AY, HMBS, SMARCA1, B3GNT9, RPA1, RAD21, CD9, GALK1, ANGPTL2, DCTN3, TWF1, CD44, CCN1, DDT, MYL9, RECQL, GGH, CD82, AEBP1, LGMN, PPP1R14B, UBE2S, NID1, PSG5, PURB, ECHS1, DLG1, ICAM1, GALNT2, MAN1B1, TWF2, PTK7, NAPA, ENAH, UBQLN4, COTL1, COPB1, PRKCSH, ZC3H15, PPME1, KRT9, GNPTG, DCTN1, DCN, MAN1A1, SEC31A, ACTN1, KRT78, GPNMB, PSME2, SERPINE2, FKBP3, TYMS, EARS2, LMNB2, EIF3F, DDX17, PSMC5, EIF4E1B, EIF4E, NPRL2, ROBO1, DSC1, SRSF6, BAG2, SYPL1, HDHD2, IL11, LYZ, ANXA4, TPP1, LRRC59, PSMB8, SGCE, AKR1A1, CXCL12, CCT4, NCKAP1, LOX, SPARC, TOR1B, SDHA, PSMC6, CAP1, EIF3M, LMNB1, KRTAP11-1, EEF2, ADSS2, KRT23, CLU, SNRPD3, CX3CL1, AIFM1, SND1, DIABLO, TUBB4A, KRT14, AP2M1, PTPRZ1, GSR, CHRDL1, ATP6V1E1, CBX1, ACTR2, EPN1, ABCE1, KRT36, RPL30, PRRC1, FERMT2, ARTN, PLOD2, IGFBP6, TGFB1, ATP6V1A, DTYMK, UAP1L1, STUB1, GALNS, NAGLU, ARHGDIB, HNRNPD, PTGES3, ACAN, ADAM10, P4HA2, CMPK1, PLS3, TNFAIP6, RAD23A, CKMT2, PAICS, PCYT2, AIP, VCAM1, TSG101, ADAMTSL1, ACP1, SIL1, DBNL, SPTBN1, ACAT2, SLC25A6, SNX1, CFH, IGF2R, C11orf58, G3BP1, PPP1R3A, COPS3, PCNT, KRT35, RRBP1, SUPT16H, CCT2, PGM1, ATP6V1F, DPP3, NID2, S100A13, DDAH1, H2BC18, TCEA1, HAUS4, PTRHD1, CCDC78, EIF2S1, ANP32B, PPP2CB, ACAT1, CD109, GNB1, DAP, NOMO2, PFDN5, TM9SF4, ACTL6A, TSNAX, PAFAH1B1, DNAI2, RPS19, CRKL, SNRPD2, KCMF1, CAPRIN1, HNRNPL, VTA1, COPB2, IQGAP1, TXNL1, SBDS, CD99L2, HSPA8, EIF4G1, PSMB3, PSMD9, DSG1, MBD3, NUDT4, PPIF, LGALS1, AKR1C1, OSTF1, SAFB, HSPA2, ANLN, DYNC1LI1, GYG1, BLVRA, LRRFIP1, HSPH1, GPI, CALR, PCOLCE, IPO7, RPL34, ABCC6, SNX2, NEK11, IMPDH2, NAMPT, NCSTN, HMGCS1, ARHGDIA, TGM3, HAPLN3, BICD2, HSPA5, EZR, EEF1D, NIBAN1, DENR, CTSB, MGAT5, EIF4A1, ANGPT1, PCDHGC5, CYFIP1, G3BP2, EIF6, STAU1, PUF60, CTSH, B4GALT1, COL9A3, MFGE8, IGFBP5, MSRA, TRIM25, PTPN11, MXRA5, SF3B1, PYGB, INF2, ST13, COL8A2, GSN, BUD31, VBP1, ASAH1, PKM, SUMF2, MAP4, SERPINF1, RAB1B, TRA2B, CSF1, EFTUD2, CD2AP, AIMP1, S100A7, CCDC80, CP, CAPZA2, PRSS23, PACSIN2, SNRPD1, GC, CNN2, CIAPIN1, TRIP6, KPNA5, GOLM1, PARVA, NONO, DNAJC3, PFDN4, SRRT, UBE2D3, HAT1, PSMA7, SMC4, NRP2, TOX3, RCN3, TUBB2A, YWHAB, DIAPH1, AIF1L, DUSP3, CIRBP, DR1, PHPT1, YWHAZ, PEBP1, G6PD, KRT71, DHX15, ASL, CST3, COL11A1, DCD, NASP, MRC2, CPNE3, S100A9, LGALS3BP, ENO1, SYNCRIP, KHDRBS3, HRNR, PAWR, ITPA, RANBP1, UFM1, SH3KBP1, MYG1, PDE5A, PRP4K, SNRPA1, CRABP2, DDX3X, GOPC, SMARCC2, JAG1, COL3A1, ACAA2, NUCB2, ZNF207, BAIAP2, NHERF2, ARL3, S100A11, MYH9, YARS1, COPS4, PSMD5, MAP7D1, CFL2, DNAJA2, NUDCD1, ENSA, LZTFL1, LAMA1, SRP54, HEBP1, U2SURP, PGM2, TPI1, ALCAM, AMPH, DKK3, ERP29, PROCR, PSMA6, RNPEP, NEXN, VPS26A, NAP1L4, KIF1C, AKR1B1, ADI1, GAA, GBP5, TMED9, ABHD14B, PSME3, PDCD6, PRKAR1A, DCTPP1, NES, SF1, PTPRS, EXOSC7, TPM4, RELN, SEMA3C, CAB39, STRAP, FAU, AP1M1, CAPZA1, HAGH, CYRIB, PLA2G15, TGM1, ITGA3, TGFB2, DLD, WDR1, GSS, SMARCB1, DDX19B, IDH1, ERVMER34-1, KRT13, SOD1, HMGB2, HSP90B1, PCBD1, SNRPE, GSTM1, BANF1, NAP1L1, SH3BGRL, COL18A1, EIF3E, RSL1D1, LARS1, PCDH20, FST, P4HA1, FDPS, RPS7, SLC1A5, MDH2, KRT6A, COL12A1, ALAD, RPS27, PPP4C, TUFM, KRT33B, PSMB4, EIF2A, ULBP2, ADISSP, SCAF8, ZNF232, EHD1, CLEC11A, RPS2, COL6A2, CBR3, EIF5A, GMPR, GSPT2, CKB, CHST14, PI15, UFC1, COPG1, ECPAS, WASF2, CRYZ, SRSF7, CEMP1, CCT5, CCT8, PPM1G, HEXB, PIGR, ECM1, ATG3, PSAP, TIA1, RPA3, RPLP2, HDAC2, SCGB2A1, AXL, CUL1, PRPF8, CBX5, TPRKB, CCT3, PFKP, PBK, CSNK2A1, CCT7, MPI, RPA2, AP2A1, TRA2A, PFKL, PPM1A, AKR1C3, SEC23A, TNF, PAK2, RAB10, COL1A2, ENOPH1, RPL15, PABPC4, ATP6V1G1, SRPX, ELAVL1, BTF3L4, BPNT1, CLIC1, VEGFC, TCN2, ALDOC, KHSRP, KRT31, LACRT, CEP350, KRT80, FNTA, RPL13A, FNDC1, RPS27L, SMC3, UBE2V2, USP39, HEBP2, SERPINA1, LSM5, SETD2, VPS35, CYCS, MIF, RAB21, SUMO2, ITM2B, PABPN1, KRT19, NT5DC1, ISG15, PGM2L1, KRT32, COPS2, CCDC50, SF3A2, APOA1, PRDX5, DPYSL3, PPA2, MTREX, HS1BP3, ANXA6, AGRN, SH2D4A, HMGA1, CORO1C, PPIL4, RPL4, PCBP2, SET, HSPA9, LTA4H, OXSR1, LUM, AP1G1, FABP7, OXCT1, GGCT, PEPD, CTPS1, VEGFA, SECTM1, PLCB3, EPHA2, NUDT5, FLII, CRTAP, MEGF6, RPL23, UBFD1, OLFML2B, KRT86, QSOX2, PEA15, SHMT1, ERI3, ERP44, RANBP3, RPE, ABRACL, CZIB, S100B, CDC5L, DPP9, ARPC5, SNRPG, HDLBP, HLA-A, CLASP1, DNM2, BPIFB1, EHD2, PRUNE2, ABI1, GMPS, UBA1, UBE2I, PDIA6, DFFA, GPS1, CETN2, SLC3A2, FLG, CRYAB, ACTN2, PGK1, FBLN1, IFI30, COL4A1, COL6A1, PIN4, PPT1, RSU1, CDK5RAP3, HSPA12A, YWHAG, MCM2, TXLNA, PFN1, RTN4, CALML5, PGM5, HNRNPA1, BGN, COL16A1, ITGA6, TRIP10, SMARCA4, CAMLG, TPT1, STC1, MAVS, LAMB1, KRT33A, TLN1, RPL8, AK1, NUDT3, ATXN2L, UBLCP1, HPRT1, PDGFC, LPP, CSTA, CD151, GET3, PLCG1, DTD1, GIT1, CARS1, GFUS, CCDC158, TRIM2, ARPC3, BCAT1, CSTB, CSTF2, DSP, H2AC20, TBL1XR1, LRRC47, RCN1, PCNP, TPP2, HSPA13, NUP93, MCM5, ESD, GUSB, ALYREF, STX12, PEX6, TIAL1, UCHL3, ADAM19, ESYT1, PDGFA, B2M, COL5A2, ERH, GYS1, GSTO1, HNRNPA2B1, PPP1CB, NPLOC4, MSH2, PRDX1, STC2, CFL1, NUTF2, SUB1, VAT1, IFT25, NQO2, CD70, ACO1, GINS3, METAP2, APLP2, HNRNPA0, WDR5, SEH1L, PTBP1, LTBP1, HMGB3, PSMD7, VPS51, HECW1, GOLGA3, RPL38, PM20D2, CACYBP, NPC1, AIMP2, RBM25, DSTN, ZNF33A, SERPINH1, B4GALT4, ACOT7, PLBD2, DNAH2, LRP1, SF3A3, FHL1, LONRF1, CAD, MUCL1, HSP90AA1, PRTFDC1, NIBAN2, ROCK2, ANP32A, GLA, UGDH, PKP1, CLTC, SEPTIN10, NAA10, EIF4A2, GLOD4, SRPK2, SARNP, ATP5F1A, HSP90AB1, GBP1, RPL23A, PSMC3, ZNF571, MGP, GLUD1, CDK1, VCL, CCT6B, IL10, FKBP2, CAPN1, LAMC1, PPP2R5D, ACTN4, RBM3, LAYN, EIF3K, NMI, POLE4, CAT, EIF4G2, ABR, RPUSD2, MINPP1, SH3GLB1, ATG2A, DNM1L, SKP1, RPRD1B, GBA1, ZG16B, SEPTIN11, COL15A1, TBCA, BSDC1, AP2S1, STK10, BLMH, MYL6, FHL2, HARS1, CLIC4, RPS9, KPNA4, HMCN1, PAFAH1B2, APEX2, RPS15A, SIRPG, LMAN2, ELN, COG8, FUBP1, PPIH, RNASET2, LIPA, CREG1, PCDHGC3, SCRN1, VCAN, NCBP1, SGTA, OR7C1, NAA50, DRAP1, GLS, ACTC1, KRT27, CORO7, HADH, CKAP5, CAPG, MATR3, MCM6, PDLIM1, KPRP, RPS8, SMPD1, COL4A2, CBFB, CTSF, DNMT1, PRKDC, PCBP1, RPS20, MCM3, IL4, APP, COL8A1, TCEAL3, CDSN, SRSF2, RPS12, BUB3, XPNPEP1, RPL18A, TMA7, EIF3G, RRM1, SERPINB8, PYGL, TPR, SUMO3, PSMD1, THOP1, LASP1, MAT2B, EIF3A, EXOSC2, ARPC4, EIF3D, TUBA1C, GAR1, AHNAK2, PPP5C, PPP1CC, HLA-B, IL4I1, FAHD1, PRDX3, UBA2, GSPT1, CAST, SF3B4, COL14A1, LIMA1, COL4A3, RPL9, OGN, UPF1, UBE2M, METRNL, SCFD1, PRMT5, ARIH1, ARPC1A, MIEN1, ATP6AP2, RPS27A, UBQLN1, TIMP1, FARSA, GFPT1, UCHL1, CNPY2, PYGM, CRK, KPNB1, SDCBP, NUDT9, PMM2, GORASP2, MAT2A, HNRNPH1, DPY30, RAD23B, GIPC1, PPIB, YKT6, MYLK, AKAP8, SERPINB6, KRT72, PREP, USP14, PICALM, NEDD8, LIPG, COPS6, HPCAL1, RPL11, EXOSC4, SF3B2, PSMD13, GBP2, COL1A1, TAGLN, COL5A1, GALC, DYNLRB1, UBE2G1, SPAG9, FABP5, UQCRC2, TSN, DCUN1D1, HNRNPC, FKBP9, EFHD2, TRIM28, GDI1, LFNG, KTN1, PDE1C, L3HYPDH, CKS1B
